Paper: PMC8225249
Source: Rummagene, which extracts columns of genes from supplementary tables. Genes are given as human symbols even where the study used another organism, and not in the table's order.

Column: NIHMS1708606-supplement-10.xlsx-Primers_and_siRNAs-Table_S8_The_Primers_and_siRNAs_Used_in_this_Study_Related_to_the_STAR_Methods
Caption: Oligomers used in study, please see **Table S8**
Genes (16): DUSP10 IFIT5 IFITM3 IGBP1 ILF2 IRF9 JUND MAPK1 NFKB1 PLCB2 TLR1 TLR5 TNFRSF21 TUBA1A XIAP XRN1
